Gene lists read by software from the paper's tables and supplementary files (Rummagene). Names were converted to human gene symbols, whatever the organism studied; row order is not kept.

Genes (5): IFNB1, IFNG, LTA, OSM, TGFB1
Column: 41598_2024_Article_82218.nxml--Shorthand

Paper: PMC11794704
